Paper: PMC11623304
Gene lists read by software from the paper's tables and supplementary files (Rummagene). Names were converted to human gene symbols, whatever the organism studied; row order is not kept.

Column: sciadv.adr0359_sm.pdf-5-Unnamed_0; sciadv.adr0359_sm.pdf-5-Unnamed_1
Genes (11): CDK15 IL17RB ALKBH6 ACOT8 CCDC124 MCOLN3 COMMD3 BBC3 COMMD3-BMI1 MRPS34 ERLN
